Paper: PMC11071412
Source: Rummagene, which extracts columns of genes from supplementary tables. Genes are given as human symbols even where the study used another organism, and not in the table's order.

Column: media-1.pdf-3-GeneID
Genes (22): CBL, CDK6, COL4A5, COL4A6, EGFR, FZD1, IL6, ITGA2, ITGAV, ITGB1, JAK1, JUN, MDM2, MET, NRAS, ROCK2, STAT3, TGFA, TGFB1, TP53, TP53I3, WNT10B
